Paper: PMC10017024
Source: Rummagene, which extracts columns of genes from supplementary tables. Genes are given as human symbols even where the study used another organism, and not in the table's order.

Column: ic2c03282.nxml--Atom; ic2c03282.nxml--Unnamed_0
Caption: nucleus L. The data for representative compounds 1a, 3a, and 5a are summarized in **Table 2**  Experimental (δexpHF, in DMF-d7) and Calculated (δcalHF, SO-ZORA/PBE0/TZ2P/COSMO-DMF) Hyperfine Contributions to the NMR Shifts (in ppm) for the Symmetric Compound 1a, Its Asymmetric Analog 3a,8 and Compound 5a at 293 Ka,bH2H3H5C2C3C4C5Cox
Genes (5): RLN2 C3 C4A C5 C2
